Gene lists read by software from the paper's tables and supplementary files (Rummagene). Names were converted to human gene symbols, whatever the organism studied; row order is not kept.

Genes (34): APOLD1 ARHGAP42 ATP2B1 CACNA1D CASZ1 CUX2 CYP11B2 DOT1L EML6 ENOSF1 FGD5 FGF5 FURIN GNAS HDAC4 IGFBP3 JPH2 KCNK3 LSP1 MEF2B NOX4 NPR3 NT5C2 PRKAR2B SLC22A7 SLC24A3 SLC28A1 SLC4A7 SLK SUGCT SWAP70 TBX3 TWIST1 ZNRF3
Column: 12916_2021_2131_MOESM1_ESM.xlsx-Table_S2-Unnamed_25
Caption: characteristics of the two cohorts analyzed in this study are presented in Additional file **1**  Additional file 1: Table S1. Characteristics of participants included in this study. Table S2. Genome-wide significant loci for blood pressure phenotypes and classification based on vasculature relevance. Table S3. Variants constituting SBP-increasing PGS at p value threshold of 1 x 10−6 and classification based on vasculature relevance. Table S4. Linear regression analyses for maternal SBP-increasing PGS predicting various traits including birth weight. Table S5. Linear regression analyses for maternal DBP-increasing PGS predicting various traits including birth weight. Table S6. Linear regression analyses for maternal MAP-increasing PGS predicting various traits including birth weight. Table S7. Linear regression analyses for maternal PP-increasing PGS predicting various traits including birth weight. Table S8. Linear regression analyses for maternal BP traits predicting placental weight. Table S9. Sensitivity analysis for estimates of the causal mediation analyses by excluding pleotropic SNPs from exposure PGS.Table S10. Linear regression analyses for BP-increasing allele predicting birth weight or placental weight

Genes (47): ADRB1 AIMP1 APOLD1 ARHGAP42 ARHGEF3 ATP2B1 CACNA1D CASZ1 CHDH CHLSN CUX2 DOT1L DTX1 EML6 EOMES FBRSL1 FGD5 FGF5 FURIN GRB14 HDAC4 HECTD4 HMGB1 HOXA3 JPH2 KCNK3 LOXL1 LSP1 MEF2B NEK10 NOX4 NPR3 NT5C2 OPCML PLCE1 PRKCA RPH3A SH3TC2 SLC22A7 SLC28A1 SLK TBX3 TNNT3 WBP1L WNT2B YES1 ZNRF3
Column: 12916_2021_2131_MOESM1_ESM.xlsx-Table_S3-Unnamed_16

Genes (59): ADRB1 APOLD1 ARHGAP42 ARHGEF3 ATP2B1 BHLHE40 CACNA1D CASZ1 CHDH CHLSN CSMD1 CUX2 DOT1L DTX1 EML6 ENPEP FBRSL1 FGD5 FGF5 FIGN FURIN GML GRB14 HDAC4 HECTD4 HMGB1 HNF4G HOXA13 HOXA3 JPH2 KCNK3 LOXL1 LSP1 MRPL23 MSX2 NEK10 NHLRC2 NOX4 NPNT NT5C2 OPCML PAWR PLCE1 PRDM8 PRKCA RPH3A RSPO3 SH3TC2 SLC22A7 SLC28A1 SLC4A7 STN1 SWAP70 TBX3 TNNT3 WBP1L WNT2B YES1 ZNRF3
Column: 12916_2021_2131_MOESM1_ESM.xlsx-Table_S3-Unnamed_17

Genes (50): ABLIM3 ADRB1 APOLD1 ARHGAP42 ARHGEF3 ATP2B1 CACNA1D CASZ1 CHDH CUX2 CYP11B2 CYP2W1 DOT1L DTX1 EML6 ENOSF1 ENPEP FBRSL1 FGF5 FIGN FURIN HDAC4 HECTD4 HMGB1 JPH2 KCNK3 LOXL1 LSP1 MEF2B NEK10 NOX4 NPNT NPR3 NT5C2 OPCML PAWR PLCE1 PRKCA RPH3A SFXN2 SLC22A7 SLC28A1 SLC4A7 SLK SWAP70 TBX3 TMEM116 TNNT3 WNT2B ZNRF3
Column: 12916_2021_2131_MOESM1_ESM.xlsx-Table_S3-Unnamed_18

Paper: PMC8567693
